Paper: PMC4047202
Source: Rummagene, which extracts columns of genes from supplementary tables. Genes are given as human symbols even where the study used another organism, and not in the table's order.

Column: NIHMS549983-supplement-2.xls-Table_S2-Number_of_genes_significant_at_0_001_level_of_the_univariate_test_1238
Caption: genes that were significantly differentially expressed between GAS6+ and GAS6− CN-AML blasts at diagnosis (**Table S2**)
Genes (1169): FCER1A C2orf68 TAX1BP1 CTNND1 PLK2 HADH ARPC5L MPEG1 UNC93B1 SETBP1 RALGAPA2 VPS37A ERP29 SPIB FOXM1 AASDH RNF175 ZNF140 UBE2T SLC39A6 ZNF804A CD74 IFI30 ASPM NDRG2 OCIAD2 PPIF HOXA7 MACF1 DERL3 NAPA TTC5 EPS15L1 C1QA KIAA0930 COBLL1 MFAP3 KCTD12 BEX4 PALS1 TRIM33 CD1E TAMALIN SPECC1L USP22 ACSF2 DNMT1 ADGRA2 RAP2A ZNF222 HOXA4 IFT20 ERRFI1 ANLN WT1 EFHC1 TNKS CLEC4A IRF8 TIMELESS MND1 HEATR6 PKN2 IDE FADS3 MSI2 CPA3 CEBPD MAMDC2 SBF2 ASAP1 PMP22 EXOC3 TRIM73 ZNF8 ECT2 THBD HACL1 QPRT IFITM2 RABGGTA IL6R TROAP GGA2 EIF2S2 SYNE3 CBX6 RTN1 TRIM25 AURKB OSBPL5 CCDC125 DCANP1 ZNF84 RBMS2 HOXB4 ZNF529 SCN3A GPATCH2L SETD6 MPZL1 ZNF133 H2AJ SPARCL1 UGCG MICAL1 CD46 ZNF33B IRF2BPL MELK ENDOD1 PDZD8 SPATA7 DYNC2LI1 OAF NTAN1 CUL1 TRMT61B NANS RPS6KA5 CRTC3 GNA12 UQCC6 EPHX1 BEND3 STIL GGTA1 RMP64 FOXC1 CASP3 ZSCAN25 PAAF1 S100A8 SPAG5 ACSS2 TNIP2 HIRIP3 CD36 IGFBP4 SLC25A26 MT1F ZNF195 ZBTB16 RPS6KA4 FNBP1 CREG1 NRARP GRAMD1B WDR45B INSR FHL3 NUSAP1 C1orf54 CRADD VPS37B LEPROTL1 TOP2A MAP1LC3A ARMC8 GNPDA2 ZDHHC21 TMEM216 LDOC1 IGF2BP2 SMAGP KNTC1 ZNF467 KIF18B CPVL CNOT4 MS4A4A CLTB ZNF254 ITGAE ZNF792 HOXB6 S100A16 RABGAP1 TBC1D2B DNAAF4 ATP1B3 GATA2 UTF1 MEX3B TGDS HYOU1 PIGV POGLUT3 CD101 POLQ RHEX HLA-DOB PRKCI GDPD5 PEX2 HVCN1 PAQR7 PLD4 CSF2RB H2AZ1 HDAC3 SH2D3C UHRF1 TEX30 CNNM4 ZNF395 MAN1A1 SMN1 TMEM184C TRPM2 TNFRSF21 SRGAP2 IL1R2 STXBP5 TUBG1 TOR1B TMED1 ETAA1 APH1B USP46 CTPS2 MIB1 CLSTN1 VEGFB MSANTD3 CTSB FANCF PKP4 CSF1R PXDC1 JCHAIN ABHD2 IFI44L STARD9 ACER3 APP SPINT1 RHOU ZNF224 KIAA1958 NT5M MRPL41 GBP1 NCAPH COL6A3 LDB1 CCNB2 PTX3 TMEM161B PAK1 BAG3 MCM4 PALD1 PRXL2A LEPROT NIFK TMEM126A MFHAS1 ALS2 PIK3CB TMEM220 PRKCQ PDGFD SURF6 THEMIS2 APOOL RGS10 NCAPD2 PRPF6 CASC3 SLC18B1 IFI27 EMP1 BCL2L2 MAP2K1 AMZ2 NSMCE4A C1QB MTHFD1L KLF4 FCGR2B SLC45A3 XPA CIT COPRS METTL9 TTC38 ATP8B4 CLEC2B MTFR2 CASP6 MN1 MXD3 CYBB E2F3 CENPN NCAPG TMEM255A ANKLE1 ZNF273 RCOR3 ZNF420 ITGA7 DPY19L2 MYB LPL CD84 NDUFS6 GSE1 MRPL14 MRPS15 EVA1B H2AC6 PPM1J FAM219B SAMTOR ZNF268 TOGARAM1 LY96 ATP1A1 CENPW ABCC1 TRIM6 NSMAF DTX4 TPX2 BLNK EZR DHX40 INO80C CCDC183 SH3KBP1 C1QC RIN3 H2BC21 TAF10 PHTF1 ARID2 PPP1R26 ZNF671 GAS6 USP1 CEACAM4 ZNF680 FLNB SH3TC1 UBE2C IL15 SLC40A1 SELENOM CDCA3 ZNF43 FBXO28 ATP2C1 SETD7 ZNF10 TENT4B ERCC1 ZNF440 RCN2 MACC1 CCDC88C GAA RNASE6 APOBEC3B FCGRT TMED10 DONSON BRWD3 ZNF562 GINS2 EMID1 CARM1 EID3 ZNF16 KCTD6 CCND1 PREX1 STAM OARD1 GTSE1 MTF2 SLC4A1AP FAAH SPIN1 DNTT DIABLO SLC39A3 RNFT1 CRYM RNF25 MFAP4 CBR1 RAB29 AEN TYW3 FHL1 RYK GALNT1 STX11 HOXB7 IRX3 ZKSCAN8 NME7 CXCL12 ICAM3 ABHD12 TMT1B HDHD5 PRDX4 OGDH HOXA3 ZNF708 MNMIP1 FCN1 NDUFAF3 POU2F2 KIF11 CAPN3 ELL2 BEND4 LRRC34 EPS15 TCF4 PSPC1 SMAD5 PTPN4 NDC80 SOCS4 PIM2 ALG14 SERTAD1 NEDD9 SORBS3 CD48 PCK2 REEP5 CYB5A WDPCP ZSCAN32 TEX2 GTF3C5 NUP210 POMT1 CEP170 TCAF1 CCNB1 LDLR TTC13 DHFR USP20 FAM81B GEN1 CHST2 PLCG1 GLIPR2 BTBD1 HMMR FAM229B DPYSL2 TADA3 PIK3C2A DENND4B CHD4 LUC7L ZNF14 ADA2 FAM167A TRIM68 ITPRIP TP53RK SERPINF1 IGSF10 MT1E ARF6 HERC3 ARRB2 TREX1 H2BC12 KDELR2 RPAIN TRIP4 IRAK1BP1 TMEM39B OPN3 GPR18 CRELD2 MRPS24 CGRRF1 SCYL3 HBEGF GLMN MAST3 DDX59 KBTBD8 E2F8 CCNA2 ZNF740 CCDC191 ZSCAN16 KLF9 FAM110B CD14 FNDC3B CTSH SLC22A4 EPB41L2 UIMC1 MCM9 SIPA1L2 MTMR2 DNAJC15 OSGEPL1 RGP1 VMA12 KIF17 ZNF304 PHACTR4 FBXO6 ACKR3 FLVCR1 PTPN7 PTGDS BTF3L4 SEMA4A CDC25B SNRNP25 CPXM1 POLD1 NPW SMC6 ZSCAN21 UVRAG MDFIC WDR35 LY86 GNPDA1 NIPBL AHR ZNF559 RHBDF2 NHLRC3 PPDPF ZBTB35 IRF7 MINDY1 SIGMAR1 PEX1 ERCC3 TESK2 HEXB ZNF419 DPY19L3 DIDO1 CREB3L2 RAD51AP1 KLHDC7B MINDY3 WDR75 MCM5 METTL18 BAALC ANKMY2 PTK2 CCNB1IP1 MAPKAPK2 RUBCNL PMM1 STX3 LRRC8C LGMN CD180 LSP1 DCUN1D2 SHISA5 MCUB RAD23B ANGEL2 PTPRE ACP5 LAMP2 FZD2 PGAP3 ZNF367 BAHCC1 UCP2 NIBAN3 KDM4A ZC3HC1 VAMP5 POLR1F ULK1 MIF4GD PRELID1 C12orf76 CYSTM1 CSGALNACT1 MTERF1 SLC27A1 STRN3 TCEAL4 CEP55 ELP2 BIRC5 ARFGAP2 IRX5 RHOC SEPSECS DSN1 HERPUD1 DOCK10 TSPAN32 ZNF567 CBX4 DHX32 TCEAL1 ORAI2 SACM1L BAMBI MEIS1 MYOF HOXA6 CFAP36 RHNO1 SLC25A29 OTULINL SLA2 NOL11 GJA1 TYW2 DDHD2 SHCBP1 DUSP5 MGAT4B DHX36 ABCD1 SUCNR1 BCOR ILRUN SPATA6 GRN PROK2 NFRKB ARPP19 SLC35A2 PNOC ACSM3 BBS4 SYNJ2BP ZNF445 ZNF738 FAN1 CALM3 ZMYM2 SNX25 PXMP2 CCDC167 SFXN2 SLC45A4 CDC42SE2 ANGPT1 IMPA1 CD1C MAPK8 TCEAL9 ST14 CRLF3 STIM2 CORO6 CLINT1 DUSP10 PPP1R12A CXCR4 CDCA8 LPCAT2 RGCC NSUN3 DDIT4 AKAP13 TPM2 ARHGAP26 AP2A1 RPL39L SRD5A1 SRGAP2C RAB27B P2RY14 GPX3 FAIM S100A9 ZNF606 ADCY3 CTSW GRB10 UBASH3B ITPR2 TNC ZNF12 ZFAND1 MTHFD1 AKIP1 F11R OXCT1 CEP85 SLC35E3 HIP1R DCUN1D4 PLAC8 FBXW5 NKAPD1 DCLRE1C MLLT3 GORAB CEP70 ZNF35 EPC1 LMNB1 KPNA4 HMGB2 DYNLT1 ANKRD27 MCMBP EPG5 PSME1 NUDT13 ZWINT ZNF260 DLGAP5 PDE4B FBXO5 ST18 LIG1 MKI67 ZNF274 ADCK2 DCXR NRGN ZSCAN18 IGFBP3 DLD CD82 ADNP CDK2AP2 LAP3 RPA3 RASGRP3 MAX CRISPLD1 UBALD2 CAAP1 ZNF266 SH3BP5 TFEB CIAO2A ITGAL BTBD3 KCNA3 OCLN ADGRE2 SIGLEC1 TESPA1 SH2B3 SETD4 CEBPA BCL6 ZNF333 PRKRA PEPD PDK3 CRHBP TGFBI WDR3 CD200 GTPBP10 CRBN ZNF564 RNF115 EBF1 AGPAT3 CBR3 ANKRD50 MUSTN1 CLEC12A HHEX TTK TUBB4B SPC24 SLC1A5 SS18 RHOBTB1 ACTMAP CYB561A3 HOXB9 TUBA1B TNFRSF1B CENPF ZNF707 POC5 APOD HJURP ZZZ3 NPHP3 TYW5 ZFYVE27 GINS1 ZNF532 ZNF282 MTMR11 SHMT2 PLD1 CD33 ALDH2 CWF19L2 HMOX1 NID1 PEAR1 ANAPC7 CPNE3 CHKA AP2S1 TUBE1 NAA35 RSL1D1 PEA15 TRAPPC5 NDUFA3 MCOLN2 LTBP1 KIAA1586 ISG20 SUOX DDX42 ENPP2 LRRK1 ZBED4 TPP2 NAGA MYBL2 USP44 PDCL BST2 ZNF256 IDH3A PAXX AP3S2 MLLT10 SPHK1 ZNF654 CYREN TTC8 GRK5 C17orf58 PPM1H SESTD1 OSBPL2 GRPEL1 CD72 VCAM1 PLEKHG2 NCF2 ARPC1A RNF26 CAVIN2 RAB11FIP2 SAMHD1 GOPC MBOAT1 ZNF428 ZNF211 KIF23 AKR7A2 CKAP2L VANGL1 MS4A6A TIMCC RRM2 ABHD17C SLC39A10 TRIP13 ATP6V0E2 BEX3 KIFC2 PACS2 TNS3 PRKCB ZNHIT6 UBE2E2 NT5C SIK1 RTL10 TENT5A ACADSB PIGG NAA30 UQCC2 SGSM2 ZNF227 CCL18 CDKN3 ZNF182 INTS13 CDAN1 ZNF100 TOB1 ZNF512 YES1 C12orf75 ID4 PLSCR1 GLG1 IL6ST FAABTP WDR44 CUL5 RBM4B TTF1 HOXB2 MRPS18A SMIM14 SENP7 PCNA MARS2 ESPL1 BLOC1S1 SKA1 KCNMB1 NUDT19 ATP6V0A2 CACNA2D3 METTL14 LY6E RAB33A PEX3 IFT88 ZNF302 TK1 AGTPBP1 WDR48 TMEM97 MMD RECQL4 SLAMF7 CPAP BIVM SIMC1 ANXA5 ELMOD2 PSMD5 CCN2 CHRDL1 JMY PLK1 RASSF1 ZNF45 ZBTB34 STAT5A ZNF703 NDFIP1 MADD WDR6 NXT2 KIF20A FAM13B COQ8A RCHY1 COL3A1 FBXL20 CPNE2 LDAF1 NOPCHAP1 ATP2A3 RNF24 VTA1 TIMM10B SLC1A4 PSEN1 RB1 LYSMD3 IGF2R EIF4A3 ADISSP IFT74 KMT5B ZNF770 TRAP1 EPS8 BCR IQSEC1 CENPM SNRPA SLC39A8 PJA1 ZNF134 BLVRA ATG101 ADM IGSF6 ARHGAP19 SNAI2 PGBD1 TTC7A DESI1 FUBP1 LILRA4 CD1D CKAP4 BPNT2 SMARCAD1 HSH2D ITPR3 GDF11 TIE1 TUBA4A ACTR1B CDCA5 PBX3 PKIB EIF2AK4 TSTD2 UBXN4 NPEPPS RNASEH2A OAS2 LGALS2 HCFC1R1 HGF ACY3 NT5DC2 ZFP36 ACOT7 GPBP1L1 RUNDC1 VAT1 RNF220 CARHSP1 HOMER1 NT5C3A CNST DPP10 TAF1D RASD1 LAMA5 HOXA5 OTUD1 COL1A2 PCGF3 SLC75A1 ZNF500 TEC MCL1 KIF4A HELLS CTSZ ORC6 GCSAML AMIGO2 DNAJC16 SSX2IP NNMT STK24 ZNF510 CHAF1A GNG11 APPBP2 CLEC10A MSANTD4 SOCS3 FGL2 RAB4B ZNF629 ZKSCAN4 MRPL36 TFDP2 SPSB3 UBXN2B TMEM106C CLCC1 NCBP2 BRWD1 IL13RA1 POLA2 SULF2 ZNF383 ZNF551 ZBTB26 MAD2L2 LILRB4 YAF2 HOXB5 LNX2 RTL6 COTL1 KPNA5 FOS TSLIG3A PDRG1 TMBIM1 PKMYT1 CCDC126 TAOK3 ZSCAN9 ZNF26 SINHCAF CSPP1 KIF1C KDM3A AMD1 SPARC ZSCAN2 POC1A PUM2 RAB31 RBM47 RECK MAP4K1 NTNG2 WDR91 FBXO42 CDCA7 SCPEP1 SPIN4 OBI1 NUDT1 PTBP2 ASGR2 TNRC6A NUF2 TRAPPC6B RBM5 ORC4 SSH3 BMF NCAPG2 COL4A5 GNG2 CLN8 RYBP FXR2 IL10RA MCEMP1 DUSP11 SMYD3 IFITM1 CNDP2 TNFRSF17 PITRM1 RACGAP1 ZNF292 AP5M1 USP54 LILRB2 SPN ACO2 RALGPS2 VPS33B ARHGAP22 SLC7A6OS TMEM64 ID2 OGFOD2 TMEM109 HOXB3 VCAN HOMER2 RAB2B ZDHHC12 ZKSCAN5 RFX7 CLSTN3
